Paper: PMC6637242
Source: Rummagene, which extracts columns of genes from supplementary tables. Genes are given as human symbols even where the study used another organism, and not in the table's order.

Column: 41598_2019_46897_MOESM4_ESM.xlsx-Matches_oncogenes_suppressors-Gene_name
Caption: a few to the list of 137 oncogenes and suppressors (35 total)1. Supplemental Table **S2**  Supplemental Table S2
Genes (263): XRCC6, CYLC2, MYO3B, AGAP3, ANOS1, ATP5F1B, POLM, NBEA, FLNA, SETBP1, PARP4, PIP, PLCB2, SERPINB8, CCT3, U2AF2, IL36A, DOP1A, H2BC12, TNPO2, DLEC1, KLHDC8A, NOL6, ZFPM2, TBC1D8B, HIP1R, PGK1, TRIM46, DHRS2, LGR5, RPL7, HSD17B10, RPL14, PDZRN3, ACTA1, NOTCH2, CD1B, ACTC1, CDH26, CIBAR2, CASP8AP2, IRX1, PNP, TRIM4, XPC, SLITRK3, DDX49, BICD2, LACTB, POTEE, ANXA6, CYP26B1, LRPPRC, TRAF3, CAPN2, MCF2, SLFN14, C7orf57, UGDH, LPAR4, P2RX7, C8B, H2BC17, PLEC, MUC16, LONP1, FASN, CLTC, ABCB11, HSPD1, ACTN4, MRFAP1, RBMX, ANK2, RAB1A, SCN1A, OR7C2, TPI1, PPP1R26, NPM1, SCRN2, JAKMIP1, KLC4, PYGB, IDH3G, COX5A, ZNF248, ROCK1, TUBA1C, RHOB, PKHD1, SYCP2L, ANKRD2, WARS1, SYDE1, LRP2, PPFIA1, TNFRSF11B, RCN3, CCR2, VWA2, HNRNPU, KRT18, BTNL9, ZNF222, CDH15, SDHA, PCDH17, DZIP3, SALL3, DDX6, SPEG, ZNF276, ACTB, BTNL8, TUBB8, SPRR1B, RBM3, PRKDC, LCP1, IFNA14, TPTE, FREM2, OGT, DNAH11, NIN, KMT2E, S100G, SLX4, SYBU, BCL9, NDRG1, MECR, KIF2B, TRMT10C, NPFFR2, MACF1, NXPE4, CRACDL, NUDT7, SLITRK2, DECR1, KIF11, HP1BP3, LARS1, FLG, CAND1, CNOT3, CRABP2, SLC25A3, TRIM42, ANKRD30B, ZNF592, GPR101, APBA1, UBE2N, UFC1, SLC16A7, PTCH1, CYP4A22, CALU, SAGE1, RYR2, TET2, OGDHL, DNAJC3, ZNF391, TRAPPC9, PSG4, KDM1A, NSUN2, TAF1L, CCDC141, LDHA, H3C1, CA10, ARID1A, COL6A3, KDM6A, HAL, HSPA8, DSCAM, OPA1, TMEM131L, FRG2B, GAPDH, BUB3, MYH1, SAMD9L, ORAI3, SH3TC1, OR2D3, ARSK, TMEM89, DDX47, CALM1, PCDHA13, COLEC12, FAM117B, HSP90AA1, CHERP, WDHD1, FNDC3B, TBX20, NIPBL, CCDC180, KLHL13, ZNF536, IDO1, MEGF6, KRT72, GSG1L, B3GNT3, TBC1D28, TUBB4A, PKLR, RBPMS2, HUWE1, SNRNP200, CLTCL1, ANO7, RTCA, NFATC2, JKAMP, NAAA, PIGR, SESTD1, PRPF8, TOPBP1, DDR2, KRT82, MKI67, MUSK, STK32B, CCDC13, ITGA8, TRIM48, APBB2, PDPR, PIK3CA, STEEP1, LAMC3, AHNAK, ERCC6, ADAM32, ATAD2, KCNH7, STX1B, RPL22, FAM114A1, UBXN2A, CALCOCO1, EPHA4, ADAMTS7, TAT, RHAG, TUBB2A, S100A11, IGHMBP2, COL28A1, SHMT1, GSTP1, H2BC21

Column: 41598_2019_46897_MOESM4_ESM.xlsx-Matches_oncogenes_suppressors-OncoKB_proteins
Caption: a few to the list of 137 oncogenes and suppressors (35 total)1. Supplemental Table **S2**  Supplemental Table S2
Genes (31): XPC, RPL22, ACTB, NDRG1, H2BC12, DDX6, U2AF2, DDR2, NPM1, PRKDC, CLTC, HSP90AA1, TRAF3, TET2, PIK3CA, MKI67, LCP1, SLX4, BCL9, KDM6A, ARID1A, H2BC17, CLTCL1, CNOT3, NOTCH2, NFATC2, SDHA, NIN, SETBP1, PTCH1, H3C1

Column: 41598_2019_46897_MOESM4_ESM.xlsx-Matches_oncogenes_suppressors-COSMIC_Census
Caption: a few to the list of 137 oncogenes and suppressors (35 total)1. Supplemental Table **S2**  Supplemental Table S2
Genes (25): ARID1A, SDHA, NFATC2, SETBP1, NPM1, PTCH1, BCL9, NIN, NOTCH2, FLNA, DDR2, HSP90AA1, NBEA, TET2, MUC16, CNOT3, PIK3CA, NDRG1, DDX6, KDM6A, XPC, LCP1, CLTCL1, CLTC, RPL22

Column: 41598_2019_46897_MOESM4_ESM.xlsx-Matches_oncogenes_suppressors-137_oncogenes_suppressors
Caption: a few to the list of 137 oncogenes and suppressors (35 total)1. Supplemental Table **S2**  Supplemental Table S2
Genes (8): PTCH1, TET2, SETBP1, ARID1A, KDM6A, PIK3CA, NOTCH2, NPM1

Column: 41598_2019_46897_MOESM3_ESM.xlsx-Table_S1-Gene_name
Caption: A breakdown of the mutated database search findings is presented in Supplemental Table **S1**  Supplemental Table S1
Genes (267): LRPPRC, UFC1, DECR1, CIBAR2, UBE2N, HUWE1, DDX49, NIN, KLHL13, HSPD1, UGDH, PSME4, DLEC1, SYDE1, RPL22, IDO1, PLCB2, CAND1, TET2, EPHA4, DNAH8, PGK1, H2BC21, PIK3CA, TAF1L, CCDC13, H2BC17, NPM1, ZNF276, STEEP1, IDH3G, TUBB8, RAB1A, PNP, OR2D3, NPFFR2, MUC16, SYCP2L, GSG1L, BCL9, KIF2B, CATSPERG, CNOT3, WARS1, ROCK1, ATAD2, ANOS1, KRT82, PRPF8, CDH26, CLTC, PSG4, SLFN14, SH3TC1, SLX4, H3C1, CYP26B1, DNAH11, LONP1, RCN3, P2RX7, CASP8AP2, TMEM89, MYH1, ANKRD30B, SLC16A7, SLITRK3, PLEC, JKAMP, COL6A3, NBEA, PKLR, HSP90AA1, IFNA14, NOTCH2, PCDHA13, FLG, SPRR1B, CRABP2, SALL3, ITGA8, TRAF3, HP1BP3, IL36A, HAL, MKI67, TRIM48, JAKMIP1, CD1B, AHNAK, TRIM4, KDM6A, FLNA, ANXA6, RPL14, FNDC3B, TBC1D28, ORAI3, TBC1D8B, KDM1A, ANK2, MUSK, BICD2, POLM, NXPE4, NUDT7, RHOB, HSD17B10, CCT3, ABCB11, APBA1, KCNH7, PCDH17, ZNF592, RHAG, ADAMTS7, PARP4, DOP1A, AGAP3, DDX47, NSUN2, FRG2B, HIP1R, PIP, LAMC3, TBX20, SERPINB8, BTNL9, KMT2E, SETBP1, H2BC12, IGHMBP2, IRX1, LPAR4, NIPBL, ATP5F1B, LGR5, U2AF2, NOL6, ACTA1, ADAM32, COX5A, VWA2, FAM114A1, MRFAP1, PIGR, XRCC6, PPP1R26, TMEM131L, OR7C2, ZNF391, ACTN4, SNRNP200, ARID1A, OGDHL, ZFPM2, TUBB2A, ERCC6, RBPMS2, ANKRD2, CAPN2, TRAPPC9, KLC4, DHRS2, ARSK, SESTD1, KRT18, MYO3B, LACTB, SHMT1, SYBU, C8B, ACTC1, DDR2, COL28A1, CYLC2, GPR101, BUB3, SDHA, STX1B, SAMD9L, MECR, LCP1, MACF1, RBM3, S100A11, TRIM42, LDHA, MCF2, KIF11, DSCAM, TPI1, C7orf57, FAM117B, CCDC141, PRKDC, ACTB, NDRG1, PYGB, TNFRSF11B, CYP4A22, APBB2, DZIP3, RBMX, CCDC180, ZNF248, SLC25A3, SLITRK2, HSPA8, GAPDH, ZNF222, OGT, CDH15, TUBA1C, MEGF6, WDHD1, TAT, PTCH1, SPEG, FREM2, COLEC12, TUBB4A, TNPO2, UBXN2A, DDX6, STK32B, SAGE1, CA10, LRP2, RTCA, DNAJC3, PDPR, TRMT10C, CRACDL, CHERP, CALU, LARS1, SCN1A, RYR2, PDZRN3, NAAA, B3GNT3, PPFIA1, ZNF536, CALCOCO1, PKHD1, OPA1, POTEE, GSTP1, KRT72, S100G, SCRN2, CLTCL1, DMD, XPC, CALM1, FASN, TRIM46, TPTE, HNRNPU, ANO7, BTNL8, KLHDC8A, TOPBP1, RPL7, NFATC2, CCR2

Column: 41598_2019_46897_MOESM5_ESM.xlsx-Sheet1-Gene_name
Caption: in Table 1, and a description of the mutations was provided in Supplemental Table **S3**  Supplemental Table S3
Genes (50): H2BC17, H3C1, PLEC, NPM1, SNRNP200, ACTB, RBMX, ANKRD30B, TRMT10C, RPL22, NBEA, S100A11, UFC1, H2BC12, BUB3, COX5A, SETBP1, NFATC2, SDHA, POTEE, RYR2, HUWE1, OR7C2, PRKDC, TUBB4A, LRPPRC, ADAM32, TPI1, STX1B, ACTA1, PNP, WARS1, ACTC1, RPL14, RBM3, CALM1, FLG, U2AF2, PRPF8, SYCP2L, ANXA6, BICD2, CLTCL1, FLNA, RAB1A, FASN, ACTN4, HSPD1, ATP5F1B, MACF1
